Paper: PMC3620319
Source: Rummagene, which extracts columns of genes from supplementary tables. Genes are given as human symbols even where the study used another organism, and not in the table's order.

Column: pone.0061214.s002.xls-Supp_Table_2A-Unnamed_1
Caption: in at least one of the cancer-associated pathways defined in Table-S1 (hypergeometric test, FDR<1.00E-04). (**Table S2**)  Driver genes in three breast cancer datasets. List of 249, 205 and 62 driver methylation loci identified from Bre100, Bre95 and Bre60 datasets, respectively with the cancer-associated pathways significantly enriched with corresponding downstream genes (0, false;1, true).(XLS)  Click here for additional data file
Genes (219): A2ML1, ACAP1, ADIRF, AK1, ANKRD9, ARHGAP15, ARHGAP30, ART3, ASRGL1, ATP5F1D, ATP8B1, B4GALT6, BANK1, BCL7C, BIN2, BNIPL, BPI, BRCA2, BZW1, C11orf52, C16orf54, CAMK2N1, CAPS, CARD8, CASP2, CASP8, CBX2, CCDC106, CCR7, CCR8, CCT6A, CD101, CD160, CD226, CD27, CD37, CD3D, CD5, CD6, CD69, CD7, CEBPG, CFAP184, CHI3L1, CHODL, CHRD, CHST2, CLEC2D, CLIP4, CLPB, CNTNAP3, CP, CPXM2, CROT, CST7, CTLA4, CTSW, CXADR, CXCR2, CXCR5, CYBC1, CYP4Z1, CYTIP, CYYR1, DMPK, DNAH5, DNAI1, DOCK8, DOP1B, DYSF, ELMO3, EMP2, ENPP2, EVI2A, EVI2B, FADS2, FAM114A1, FERMT3, FGD4, FMOD, FOLH1, FPR2, GABBR2, GAL, GBP1, GPD2, GPR132, GPR171, GPR183, GPT2, GSTM2, GYPC, H1-0, HDAC1, HEXIM1, IFFO1, IFRD1, IGFLR1, IL18, IL18BP, IL20, IL20RA, IL2RB, INPP5J, INSR, IRAG2, KCNH8, KCNJ11, KLRK1, KRT19, KRT6B, KSR1, KTN1, LAMB2, LBP, LBR, LCN2, LIF, LIMD2, LPXN, LY86, MAP3K20, MAT1A, MCM5, MMP14, MTAP, MTMR11, MUC1, MYBL2, NCF2, NCKAP1L, NDRG2, NME5, NPY, OGDH, P2RY14, P4HA2, PAPSS1, PARVA, PAX7, PCDH8, PCED1B, PITX1, PLAT, PLEKHA4, PLXNB1, PON3, PPT2, PRLR, PROCR, PRPF40B, PRR15L, PRRT1, PSMB8, PSPH, PTPN22, PTPRC, PTPRCAP, RAB25, RALGPS2, RBFOX2, RBP1, RCSD1, REEP6, RHOD, RNF145, RNF2, RPH3AL, RRM2, RTN4IP1, S100A4, S1PR4, SCNN1A, SCRG1, SELPLG, SFRP1, SH3BGRL3, SLA, SLA2, SLC15A3, SLC24A2, SLC2A3, SLC7A5, SNRPD1, SNX20, SP140, SPDEF, SPTBN2, SRGN, STAB1, STON2, SUOX, TAP1, TCL1A, TFF1, TFF3, TGFB3, TGIF2, TLR1, TMC4, TMC8, TMEM134, TNFRSF10A, TNFRSF25, TNFSF13B, TNFSF8, TNS1, TRAK1, TRIM55, TRIM69, TXK, UGDH, ULK2, UROS, VSIG2, ZG16B, ZNF236, ZNF48, ZNF776

Column: pone.0061214.s002.xls-Supp_Table_2B-Unnamed_1
Genes (188): ACTA2, AIF1, AKR1B1, ANKDD1A, ANXA9, AQP5, ATG12, ATP6V1B1, BANK1, BCL11B, BIN2, BPHL, BTG3, C1S, C8G, CA9, CALML5, CAPN9, CAVIN3, CCDC8, CCL5, CCNA1, CCND1, CD52, CD7, CEBPG, CHI3L2, CIDEB, CLEC1A, CLEC7A, COL14A1, COL6A3, COQ3, CP, CPM, CPNE8, CPXM2, CST7, CTSW, DAPP1, DDX49, DMRT1, DNAH5, DNAJC5B, DNALI1, DYNLT5, ECEL1, EIF3F, ELK4, ELOVL4, EMILIN2, EMP1, ERBB3, ETV7, F7, FABP5, FAM107A, FOXD1, FSCN1, FSTL1, FXYD2, FZD9, GBGT1, GBP1, GBP4, GCSAM, GFI1, GGT6, GIMAP1, GIPC2, GJB5, GMFG, GPR65, GPR75, H1-1, HLA-DOB, HOXA7, HOXD11, HSPB2, IGFALS, IL11RA, IL17B, IL1R2, IL23A, IL2RB, IL32, IL4I1, IL7R, INA, IRAK3, ITGAL, KIF12, KLHDC7B, L3MBTL1, LARP1, LCK, LGALS7, LPXN, LY96, MAP4K1, MAT1A, MBNL1, MCM5, MEOX1, MFAP4, MGAT1, MOGAT2, MYOZ3, NAPSA, NNMT, NPDC1, NUAK1, OLFML3, ONECUT2, PCOLCE, PDCD1LG2, PDHX, PIK3R1, PITX1, PLAC8, POSTN, PRF1, PRLR, PRSS21, PTPN22, PTPN6, PTPRCAP, PVRIG, RAD23A, RAMP1, RARA, RASGEF1A, RASGRP2, RBBP8NL, RBP1, RECK, REPIN1, RIPK3, RLBP1, RMND5B, RNF145, RRM2, S100A4, SGCD, SGMS2, SLAMF8, SLC2A10, SLC2A3, SLC2A5, SLC35C1, SLC5A1, SLFN11, SLPI, SLURP1, SOD3, SOX10, SPDEF, SRARP, SSUH2, ST6GAL1, SYN2, TAGLN, TANK, THPO, TIMM10B, TJP3, TLR1, TMC4, TMC6, TMEM71, TNFRSF1B, TNFRSF8, TNIP3, TOM1L1, TOR4A, TRIM22, TSPAN32, TXK, UBE2V2, VAMP5, VAV1, XIRP1, XPNPEP1, ZBTB32, ZFR, ZNF454, ZNF556, ZNF671

Column: pone.0061214.s002.xls-Supp_Table_2C-Unnamed_1
Genes (57): ADCY6, AKR7A3, ARHGAP30, BIK, BIN2, BPHL, C1QTNF6, C1S, C5AR2, CACNA1D, CAMK2N1, CASP8, CCR7, CCR8, CD160, CD27, CD37, CD3D, CD5, CELSR2, CSNK1E, CXCR6, DOCK8, DOK3, EPOR, ERBB3, FAAH, GSTM2, IFT88, IL2RB, LAMB2, LPXN, LTBR, MGAT1, MLPH, MS4A1, NCKAP1L, NCOR2, OSMR, PCED1B, RTN4IP1, SAE1, SCOC, SETD6, SLC35A3, SP140, SPDEF, STARD13, SULT4A1, TFF1, TLR9, TMEM144, TNFRSF10A, TOP1MT, VWA1, WDFY3, ZCCHC14
